Gene lists read by software from the paper's tables and supplementary files (Rummagene). Names were converted to human gene symbols, whatever the organism studied; row order is not kept.

Genes (18): AFG2A ALG9 AP4E1 C2orf42 CCN1 FAM219A HERC4 MED27 NKTR NLN PIKFYVE RAB2A SLC39A6 SLC4A4 SMURF1 TSC22D1 UGGT2 WARS1
Column: mmc1.docx-0-source_gene
Caption: Supplementary data 1

Paper: PMC10654027
